Paper: PMC7536425
Source: Rummagene, which extracts columns of genes from supplementary tables. Genes are given as human symbols even where the study used another organism, and not in the table's order.

Column: 41467_2020_18569_MOESM5_ESM.xlsx-Fig4C-Unnamed_1
Genes (9): CSF3 IL33 CXCL1 CCL2 IL6 CXCL8 IL1RN LIF CCL3

Column: 41467_2020_18569_MOESM5_ESM.xlsx-Fig7A-Unnamed_2
Genes (7): CXCL10 CCL2 IL16 IL33 IL6 CALCA CCL5

Column: 41467_2020_18569_MOESM5_ESM.xlsx-Fig7C-Unnamed_2
Genes (11): LIF CXCL10 CALCA CCL4 CSF3 CXCL2 CCL2 IL5 VEGFA IL6 CCL5

Column: 41467_2020_18569_MOESM5_ESM.xlsx-sFig4a-Unnamed_2
Genes (20): CXCL8 LIF CSF3 CCL3 CXCL14 IL6 IL33 IL36B FGF7 CXCL1 IL1B CCL2 CXCL3 BMP6 GDF5 HBEGF IL1RN CXCL2 HGF BMP2

Column: 41467_2020_18569_MOESM5_ESM.xlsx-sFig5-Unnamed_3
Genes (6): CCL8 CCL22 CCL2 CCL5 CCL4 CXCL10

Column: 41467_2020_18569_MOESM5_ESM.xlsx-sFig6B-Unnamed_3
Genes (8): CCL2 CCL22 TNF CCL5 CXCL10 CCL13 CXCL8 CCL4
